Source: Rummagene, which extracts columns of genes from supplementary tables. Genes are given as human symbols even where the study used another organism, and not in the table's order.

Genes (12): TRAPPC1, TRAPPC10, TRAPPC11, TRAPPC12, TRAPPC13, TRAPPC2, TRAPPC2L, TRAPPC3, TRAPPC4, TRAPPC5, TRAPPC8, TRAPPC9
Column: cells-13-01457.nxml-Table_1-Mammalian_Subunits

Paper: PMC11394476
